Paper: PMC4200734
Gene lists read by software from the paper's tables and supplementary files (Rummagene). Names were converted to human gene symbols, whatever the organism studied; row order is not kept.

Column: NRR-7-2663.pdf-1-CAA
Genes (6): GUCY2C, FLVCR2, GGT1, FBN2, QPCT, GLYAT
